Source: Rummagene, which extracts columns of genes from supplementary tables. Genes are given as human symbols even where the study used another organism, and not in the table's order.

Genes (6): PER3 NPAS2 CRY1 PER2 PER1 CRY2
Column: OMCL2021-4044606.nxml--Circadian_genes
Caption: SNPs in circadian genes may act as independent biomarkers of prognosis for HCC patients (**Table 2**)  The genetic alteration of circadian rhythm genes in hepatocellular carcinomaNPAS2CRY1CRY2PER1PER2PER3

Paper: PMC8541861
